Gene lists read by software from the paper's tables and supplementary files (Rummagene). Names were converted to human gene symbols, whatever the organism studied; row order is not kept.

Genes (542): ABCC3, ABCC6, ABCE1, ABCG5, ABHD12, ABHD2, ACE2, ACKR1, ACOT7, ACOX1, ACOX2, ACSL6, ADAM9, ADGRB2, ADGRG1, ADGRG6, AGPAT3, AGTRAP, AKAP9, AKR1C3, AKT3, ALDH1A1, ALDOB, ALDOC, ALS2CL, ALYREF, AMDHD2, AMOTL1, ANK2, ANP32E, AOC1, AP3S1, APOA1, APOA4, APOB, APOC3, APOL1, APOL2, APOL3, APP, ARF4, ARFGEF3, ARHGAP11B, ARHGDIA, ARHGEF40, ASPM, ATAD2, ATAD5, ATOSB, ATP11A, ATP5F1D, ATP6V1B2, ATP8B1, B2M, B4GALT6, BACH1, BAIAP3, BCAS1, BCL10, BCL11A, BCL2L14, BCLAF3, BEND7, BIN1, BMP1, BNC2, BNIP3L, BRCA1, BRWD3, BTBD3, BTN3A1, C1GALT1, C1QBP, C2, C2CD4A, C5, C5orf15, C7, CA9, CADPS2, CANT1, CAP1, CAPG, CAPN5, CARD14, CARMIL1, CASP10, CASP3, CASP4, CD151, CD276, CD302, CD53, CD55, CD69, CDC14A, CDCP1, CDHR2, CDHR5, CEACAM18, CENPE, CENPF, CEP350, CFB, CFI, CFTR, CHEK1, CHLSN, CHSY1, CIMAP1B, CLCN5, CLDN12, CLEC2B, CLIC2, CLIC4, CLMN, CLSTN1, CLTB, CLUH, CMTM6, CNN2, CNTLN, COL14A1, COL4A5, COL5A1, CORO1C, COTL1, CPEB2, CRACD, CRIP1, CTNND1, CTSC, CTSL, CTSS, CTTN, CTTNBP2NL, CUBN, CXCL12, CXCL16, CYBA, CYC1, CYCS, CYGB, CYLD, DAB2IP, DCHS1, DCLK1, DDC, DDX60, DENND1A, DENND5B, DERL3, DGAT1, DHDH, DNAJB11, DNMT1, DOCK5, DPH2, DPY19L1, DPYD, DUOX2, EDNRB, EEIG1, EHF, EIF5A, ENPEP, ENTPD7, EPHA10, EPHA2, EPN1, EPSTI1, ERRFI1, ESRP1, ETV7, EZH2, EZR, FAM110C, FAM117B, FAM13C, FANCI, FBXO41, FERMT1, FHL1, FHL2, FKBP9, FLI1, FLRT2, FLVCR2, FMNL3, FNIP2, FOXM1, FOXO1, FREM1, FURIN, GALE, GALNT5, GBP1, GBP2, GBP4, GBP5, GCG, GIMAP4, GLP2R, GNAI2, GNAQ, GNB4, GNS, GOLPH3L, GPA33, GPC1, GPD1, GPI, GPR155, GPX3, GRAMD1C, GRK5, GSN, GSTA1, GSTP1, H2AZ1, HAAO, HAP1, HAUS5, HCN3, HELLS, HELZ2, HEPH, HERC5, HIF1A, HK2, HLA-B, HLA-DMA, HLA-DOA, HLA-DPB1, HLA-E, HLA-F, HMGA1, HMGCS1, HPS5, HSD17B2, HSPG2, HYOU1, ID1, IDH3A, IFI27, IFI44, IFI44L, IFIT1, IFIT2, IFIT3, IFITM1, IFITM2, IFITM3, IMPDH1, INF2, INSIG1, INSYN2A, IQGAP3, ISG20, ITGA2, ITGA6, ITGA9, ITM2B, ITPK1, ITPR1, JUP, KANK2, KAT2B, KCNH6, KDELR1, KIF11, KIF20B, KLF4, KLHL5, KNL1, KNTC1, KREMEN1, LAMA2, LCN2, LCORL, LDHA, LIMK1, LIPE, LITAF, LMBRD1, LMNB1, LPCAT4, LPIN1, LRP10, LRP8, LRRC59, LY6E, MANF, MAP3K13, MAPK6, MARK2, MBNL3, MCM2, MCM4, MCU, MDFIC, MGAM2, MIDN, MIGA1, MINK1, MKI67, MLXIPL, MORC4, MSI2, MSMO1, MT1F, MT1G, MT1H, MT2A, MTHFD2, MTTP, MUSK, MX1, MYO5C, MYO6, MYRFL, MZB1, NAT10, NBEAL1, NCAPD2, NCAPG2, NCKAP1L, NDC1, NECTIN2, NEDD4, NFIA, NFIX, NFKBIZ, NGEF, NHERF1, NIBAN2, NNMT, NOL6, NOLC1, NOP2, NOS2, NR1H4, NRARP, NUDT4, NXN, NYNRIN, OSBPL5, OSGIN1, P2RX1, P4HA1, P4HB, PACSIN2, PAG1, PARP14, PARP9, PATL2, PCYT2, PDCD11, PDIA6, PDK2, PDZK1IP1, PDZRN3, PEPD, PFAS, PFKP, PGM3, PHLDB1, PIGR, PIM2, PIPOX, PLA2G4A, PLAAT4, PLAGL1, PLCB2, PLCE1, PLCH2, PLEC, PLEK, PLEKHH3, PLK1, PLXNB2, PML, POGLUT3, POLQ, POLR1A, PPIB, PPP1R18, PPP1R1B, PREX1, PREX2, PRKAR2B, PRLR, PRMT2IP, PRNP, PRUNE2, PSMB8, PSMB9, PSME1, PSME2, PTPN1, PTPN13, PTTG1IP, PUS1, PYGB, RALB, RALGPS2, RAMP3, RANBP1, RAPGEF6, RBMS2, RBP2, RDH11, REEP3, REEP6, RGS2, RHOC, RMND5A, RNF123, RNF145, RNF213, RTKN, RTN4, S100A6, SAMD9L, SCP2, SCPEP1, SDF2L1, SEC13, SEC24D, SELENBP1, SELENOI, SELENOP, SELP, SEMA3F, SEMA4B, SERINC5, SETD7, SH2D1A, SH3D19, SH3PXD2A, SH3RF2, SHANK2, SIAE, SIDT2, SIPA1L2, SLC12A8, SLC16A3, SLC26A1, SLC26A6, SLC35A3, SLC35A5, SLC35B1, SLC36A1, SLC37A1, SLC39A4, SLC44A2, SLC4A4, SLC5A1, SLC6A4, SLC9A1, SMC2, SMIM24, SMIM31, SMPDL3A, SNX20, SNX29, SORT1, SOS2, SOX6, SOX9, SPATA6L, SREBF1, SSR3, ST3GAL1, ST3GAL2, ST6GAL1, ST8SIA4, STAT1, STAU2, STIM1, STK3, STK40, STOM, SULF2, SURF4, SUSD2, SYNPO2, TACC2, TAGLN, TAP2, TBC1D8B, TBX2, TCIRG1, TCOF1, TFRC, TGFBR3, TICRR, TIMM17A, TKFC, TMED9, TMEM123, TMEM127, TMEM201, TMEM45B, TMPRSS2, TMSB4X, TMT1A, TNC, TNS1, TOM1, TOMM40, TOP2A, TPPP, TRIM15, TRIM22, TRNP1, TRPM4, TRPV2, TSC22D4, TTYH3, TULP4, TXNDC5, TYMP, TYRO3, UBE2Q2, UGT2A3, UNC5CL, URB1, URB2, USP54, UTP15, UTP20, VMP1, VPS35, WARS1, WDR4, WDR90, XAF1, XRN1, YIF1B, ZC3H12A, ZSWIM8
Column: mmc1.xlsx-Supplementary_Table_20-Supplementary_Table_20
Caption: Supplementary Tables 1-16, 18-20, and 22-24

Genes (923): ABCB4, ABCC2, ABCC3, ABCC6, ABCC9, ABCE1, ABCG2, ABCG5, ABHD12, ABHD2, ACADSB, ACER3, ACKR1, ACKR4, ACOT7, ACOX2, ACP2, ACSL6, ACSS3, ACTG2, ADAM22, ADAM9, ADAMDEC1, ADAP2, ADCK1, ADCY3, ADCY9, ADGRA3, ADGRF5, ADGRG1, ADGRG6, ADH1C, ADTRP, AFAP1, AGO1, AGPAT3, AGPAT5, AGTRAP, AIF1, AKAP9, AKR1C3, AKT3, ALDH1A1, ALDOB, ALDOC, ALS2CL, AMDHD2, AMIGO2, ANGPTL1, ANK2, ANKH, ANKRD36, ANP32E, AOC1, AP3S1, APOA1, APOA4, APOBEC3D, APOC3, APOL1, APOL3, APPL1, ARF4, ARFGEF3, ARHGAP1, ARHGAP11B, ARHGEF40, ARID5A, ARL5B, ARPC1B, ASPM, ATAD2, ATAD5, ATOSB, ATOX1, ATP11A, ATP2B4, ATP6V1B2, ATP8B1, AXL, AZGP1, B2M, B4GALT6, BACE2, BACH1, BAIAP2L1, BAIAP3, BBLN, BBS2, BCL10, BCL2L11, BCL2L14, BCLAF3, BCO2, BDKRB2, BEND7, BIN1, BIRC3, BLNK, BMF, BMP1, BNC2, BNIP3L, BRCA1, BRI3BP, BRIP1, BRWD3, BSG, BTBD3, BTN2A2, BTN3A1, BTN3A2, BTN3A3, C1QTNF1, C1QTNF6, C2, C21orf91, C2CD4A, C2CD4B, C5, C5orf15, C7, C9orf72, CA9, CACHD1, CACNB3, CAD, CAMK1D, CANT1, CAPN3, CAPN5, CARD14, CASP10, CASP3, CASP4, CASP6, CATSPER2, CBX6, CBX7, CCDC102B, CCDC149, CCDC152, CCDC171, CCDC92, CCND1, CCND3, CCSER2, CD36, CD55, CD63, CDC14B, CDC42EP1, CDC42EP4, CDCP1, CDHR2, CDIN1, CDIP1, CDKN1A, CDKN2C, CDV3, CELSR2, CENPE, CENPF, CEP350, CEP70, CEP78, CERCAM, CERK, CFB, CFI, CFTR, CGNL1, CHAF1A, CHEK1, CHI3L1, CHLSN, CHST1, CIMAP1B, CIT, CLCN3, CLCN5, CLDN12, CLEC14A, CLEC2B, CLIC2, CLMN, CLSTN1, CLSTN3, CLTB, CLUH, CMPK2, CMTM6, CNN2, CNN3, CNNM1, CNTLN, CNTNAP1, COL13A1, COL24A1, COL4A5, COL5A1, COL9A2, COTL1, CPPED1, CRACD, CRAT, CRIP1, CROCC2, CRY2, CSE1L, CSGALNACT2, CSPG4, CTDSPL, CTLA4, CTNND1, CTSA, CTSL, CTSO, CTSS, CTTN, CTTNBP2NL, CTU2, CXCL1, CXCL12, CXCL16, CXCL5, CXCL9, CYB5D2, CYBA, CYC1, CYCS, CYP2D6, CYP3A4, CYRIA, CYSLTR1, CYTH3, DAAM1, DAB2IP, DBF4B, DCLK1, DDAH1, DDX60, DDX60L, DENND1A, DERL3, DHDDS, DHDH, DHX58, DIAPH2, DIO2, DMAC2, DMBT1, DMXL2, DNAJB11, DNAJC3, DNMT1, DNMT3A, DOCK6, DPEP1, DPH2, DPP4, DPY19L1, DPYD, DRAM1, DRAP1, DRC11, DTNA, DTX2, DTX3L, DUOX2, DUSP3, EBP, EEIG1, EFCC1, EGFR, EHBP1, EIF2AK4, EIF5A, ELOVL7, EML1, ENDOV, ENPEP, EPHA10, EPHA2, EPHA3, EPSTI1, ERF, ERRFI1, ERVFRD-1, ESCO2, ESPL1, ESRP1, ETV7, EZH2, EZR, F13A1, FABP6, FAH, FAHD2A, FAM107A, FAM110C, FAM117B, FAM13C, FAM171A1, FAM174B, FAM234B, FANCA, FANCI, FBP1, FCGRT, FEN1, FERMT1, FGD4, FGFR4, FHIP1A, FHL2, FIGNL1, FKBP14, FKBP9, FLRT2, FLVCR1, FLVCR2, FMN1, FMNL3, FNIP2, FOXM1, FOXO1, FTSJ1, FURIN, FZD7, GADD45B, GALNT3, GALNT5, GBP2, GBP4, GCGR, GEMIN4, GIMAP4, GLCE, GLIS3, GLUL, GNAI2, GNAQ, GNS, GOLGA8A, GOLPH3L, GPD1, GPI, GPR135, GPSM3, GPX3, GRAMD2A, GRAMD4, GRIA1, GRN, GRWD1, GSN, GSTA2, GSTO1, GSTP1, GTF2IRD1, GYG1, H2AZ1, HAAO, HAP1, HAPLN2, HAUS5, HCN3, HELLS, HELZ2, HEPH, HERC5, HERC6, HFE, HIC1, HK2, HLA-A, HLA-C, HLA-DMA, HLA-DPA1, HLA-DPB1, HLA-DQB2, HLA-E, HLA-F, HMGA1, HMGB2, HMGCS1, HNF1A, HNRNPA1, HPS5, HRH1, HS3ST1, HSD17B2, HSD3B7, HSPA5, HTR1D, HTR2B, HYOU1, ICAM5, ID1, ID3, IDH2, IDH3A, IDI1, IDO1, IFI27, IFI44, IFI6, IFIH1, IFIT1, IFIT2, IFIT3, IFIT5, IFITM1, IFITM2, IFITM3, IFNG, IFT140, IGF2R, IKZF1, IL15, IL18R1, IL21R, IL6ST, IMPDH1, INCENP, INPP5J, INSC, INSIG1, INSIG2, INSYN2A, IQGAP3, IQSEC1, IRAK1, ISG15, ISG20, ITGA2, ITGA6, ITGA7, ITGA9, ITM2B, ITM2C, ITPR1, IVNS1ABP, JAG1, JDP2, JMJD1C, JUP, KAT2B, KCND3, KCNH6, KCNT2, KDM6B, KIF11, KIF20B, KLHDC2, KLHL5, KNL1, KNTC1, KREMEN1, LAMC2, LAMP3, LAPTM4B, LBR, LCLAT1, LCN2, LCT, LDHA, LDLR, LGMN, LIMK1, LITAF, LMBRD1, LMNB1, LNX1, LOC400499, LPAR6, LPCAT4, LPIN1, LRP10, LRP8, LRRC8C, LRRN1, LTB4R, LY6E, MADCAM1, MAP3K13, MAPKBP1, MARK2, MCFD2, MCM4, MCTP2, MCU, MDC1, MDFIC, ME2, MEI1, MEOX1, MGAM, MICAL1, MIDN, MIGA1, MINK1, MKI67, MLKL, MLXIPL, MMP1, MMP24, MMS22L, MN1, MORC4, MOXD1, MRTO4, MS4A8, MSH5, MSI2, MSMO1, MT1E, MT1F, MT1H, MT2A, MTF1, MTHFD1L, MTHFD2, MTHFR, MTMR4, MUSK, MX1, MX2, MYC, MYLIP, MYO1C, MYO5C, MYO6, MYOM3, MYRFL, N4BP2L1, NAF1, NAMPT, NARS2, NAT10, NAV2, NBEAL1, NCAPD2, NCAPD3, NCAPG2, NCDN, NCF4, NCMAP, NDC1, NEBL, NECTIN1, NECTIN2, NEDD4, NEMP1, NFIA, NFIX, NFKBIZ, NGEF, NHERF1, NIBAN2, NID2, NIPAL2, NIPSNAP2, NKD2, NMRK1, NOD2, NOL6, NOLC1, NOM1, NOMO1, NOP2, NOP56, NOS2, NOS3, NPC2, NR0B2, NR2F2, NRARP, NT5C2, NUB1, NUCB1, NXN, NYNRIN, OAS1, OGN, OIT3, OSBPL5, OSGIN1, OSTC, OXCT1, OXER1, OXR1, P2RX1, P4HA1, PACSIN2, PAG1, PAICS, PAMR1, PAQR3, PARP14, PARP3, PARP9, PATL2, PCCA, PCDH17, PCNA, PCNX1, PCYT2, PDCD11, PDE11A, PDE8B, PDIA2, PDIA6, PDK2, PDLIM3, PDZD4, PDZK1IP1, PDZRN3, PELI2, PEPD, PFAS, PFKP, PGAM1, PGM3, PGRMC1, PHACTR1, PHETA1, PHF19, PHLDB1, PIGR, PIK3AP1, PIK3IP1, PIK3R5, PIM2, PLA2G2A, PLAAT3, PLAAT4, PLAC8, PLAGL1, PLCE1, PLCH2, PLEC, PLEK, PLEKHA6, PLEKHH2, PLEKHH3, PLK1, PLN, PLSCR1, PLXNB2, PNKD, POGLUT3, POLA2, POLQ, POLR1A, POLR1B, POMP, PPDPF, PPIB, PPP1R18, PPP1R1B, PPP1R3B, PPP1R9A, PPRC1, PRDX1, PREX1, PREX2, PRKAB1, PRKAR2B, PRKCH, PRLR, PRMT2IP, PRUNE2, PSMB9, PSME1, PSME2, PTPN13, PTPRK, PTTG1IP, PUS1, PXYLP1, PYCARD, PYGB, RAB11A, RAB1B, RAD18, RALB, RAMP3, RANBP1, RAPGEF4, RAVER2, RBM43, RBP2, RCC1, RDH10, RDH11, REEP6, RENBP, RFX2, RGS19, RHBDD3, RIGI, RNF123, RNF141, RNF145, RNF213, RP2, RRM2, RRP12, RTN4, S100A10, S100A13, SAT1, SC5D, SCAMP4, SCART1, SCD, SCD5, SCPEP1, SDF2L1, SDR42E1, SEC13, SEC24D, SELENBP1, SELENOP, SELP, SEMA3F, SEMA4B, SEMA4C, SERINC5, SERPINA1, SERTAD2, SETD7, SEZ6, SFRP5, SH3D19, SH3PXD2A, SH3RF2, SHANK2, SHBG, SHFL, SHISA3, SI, SIAE, SIDT2, SIPA1L2, SLAMF1, SLC11A2, SLC12A8, SLC15A1, SLC16A3, SLC17A9, SLC25A28, SLC26A1, SLC26A6, SLC2A5, SLC35A5, SLC35B1, SLC36A1, SLC37A1, SLC39A4, SLC40A1, SLC44A2, SLC44A3, SLC45A3, SLC46A3, SLC4A4, SLC4A8, SLC5A1, SLC6A1, SLC6A20, SLC6A8, SLC7A1, SLC7A9, SLC9A1, SMC2, SMCO4, SMIM24, SMIM31, SMPD3, SNX20, SNX32, SORT1, SOS2, SOX6, SOX9, SP110, SP2, SPAG5, SPATA6L, SREBF1, SRGAP1, SRPRB, SSR3, ST3GAL1, ST3GAL2, ST6GAL1, ST8SIA4, STARD13, STARD4, STAT1, STAT5A, STAT5B, STAU2, STIM1, STK3, STOM, SULF2, SULT1C3, SURF4, SUSD2, SYNPO2, SYT2, TACC3, TAGLN2, TAP2, TBC1D13, TBC1D8, TBX2, TCIRG1, TCN2, TCOF1, TCP11L2, TECR, TFRC, TGFB3, TGFBR3, TGM2, THEM6, TICRR, TIMM17A, TINAGL1, TKFC, TLE5, TM4SF5, TMA16, TMCC3, TMEM106A, TMEM123, TMEM140, TMEM165, TMEM201, TMEM263, TMEM59, TMEM92, TMSB4X, TNFRSF11A, TNFSF10, TNFSF13B, TNFSF15, TNRC6C, TNS1, TOB1, TOMM40, TOR3A, TP53I3, TPPP, TRAF4, TREH, TRIM32, TRNP1, TSEN2, TSHZ3, TSNARE1, TSPAN15, TSPAN32, TSPAN8, TTC28, TTC39C, TTYH3, TUBB, TULP4, TXNDC5, TYMP, TYRO3, UBE2Q2, UGDH, UGT2A3, ULK1, UNC5CL, URB1, URB2, USB1, USP13, USP35, USP43, USP54, UTP15, UTP4, VARS1, VASH2, VMP1, VPS35, VPS9D1, WARS1, WASL, WDFY2, WDR4, WDR90, WHRN, WNT3, XAF1, XPNPEP2, XRN1, XYLB, YIF1B, ZBED3, ZBTB7A, ZC3H12A, ZDBF2, ZDHHC11B, ZFP30, ZFYVE1, ZFYVE9, ZGRF1, ZMYND15, ZNF175, ZNF525, ZNF584, ZNF710, ZNF850, ZNFX1
Column: mmc1.xlsx-Supplementary_Table_20-Unnamed_1
Caption: Supplementary Tables 1-16, 18-20, and 22-24

Genes (739): A1CF, AADAC, ABCA2, ABCA5, ABCG2, ABCG5, ABHD17C, ABHD2, ABHD3, ACADS, ACBD5, ACE2, ACKR4, ACOX1, ACOX2, ACSF2, ACSL4, ACSL5, ACSS2, ACTN4, ACVR1B, ACVR2A, ADAMTS10, ADCY6, ADCY9, ADD3, ADH6, ADI1, ADIPOR2, AGPAT3, AGR2, AKAP19, AKR1B1, AKR1B10, AKR1C3, ALDH18A1, ALDH1A1, ALDH3A2, ALDOA, ALDOB, ALDOC, AMD1, AMN, ANP32E, ANXA5, AOC1, AP1M2, AP3S1, APOBEC1, APOL3, APOL6, APP, AQP11, ARFGEF3, ARG2, ARHGAP18, ARHGAP5, ARRDC3, ASAH2, ASL, ATAD2, ATP10B, ATP2A3, ATP6V1B2, ATP8A1, ATP9A, AZIN1, B2M, B3GNT6, BACH1, BCL10, BCL2L11, BDH1, BMAL2, BNIP3L, BTBD3, BTD, C2, C5orf15, CA9, CALR, CAMK2N1, CAMSAP3, CAP1, CAPN5, CARD14, CASP10, CASP3, CASP4, CBR1, CCDC149, CCDC18, CCDC68, CCPG1, CD151, CD2AP, CD40, CD58, CD82, CDC25B, CDCP1, CDH1, CDH17, CDHR2, CDHR5, CDKN1A, CDKN1C, CDKN2B, CENPV, CEP350, CERS2, CES2, CFB, CGN, CGREF1, CHMP4B, CHMP5, CISD1, CITED2, CLCN5, CLDN4, CLMN, CLTB, CLUH, CMPK1, CMTM6, COL1A2, COL3A1, COL6A1, COL6A2, COMTD1, CORO1C, COX7B, CPEB4, CPLANE1, CPO, CPS1, CRACDL, CRAT, CROT, CRYL1, CTSS, CTTN, CTTNBP2NL, CUBN, CXCL9, CYB5A, CYCS, CYP27A1, CYP2C18, CYP2C19, CYP2C9, CYP2J2, CYP2S1, CYP3A5, DAAM2, DAB2IP, DAPK2, DDC, DDX21, DDX60, DENND1B, DENND5B, DERA, DGKA, DGKQ, DHRS3, DIRAS2, DKC1, DMBT1, DNAJB9, DNAJC10, DNHD1, DOCK6, DPH2, DSG2, DSP, DTX3L, DUOX2, ECM1, EDN2, EDN3, EHF, EIF4E3, ELF3, ELF4, ENG, ENO2, ENPEP, ENTPD7, EPAS1, EPB41L4B, EPCAM, EPHB2, EPHX2, EPS8L2, EPSTI1, ERBB2, ERBB3, ERBIN, ERICH4, ERLEC1, ERRFI1, ESPN, ESRP1, ETV7, F2RL1, FAH, FAM110C, FAM3C, FAM8A1, FANCD2, FBXO34, FBXO46, FCGRT, FCHSD1, FEN1, FHL2, FKBP11, FLRT3, FLVCR1, FLVCR2, FMN1, FMO5, FN1, FOXN3, FOXO1, FTL, GAB1, GABRE, GADD45B, GAL3ST1, GALC, GALE, GALM, GALNT3, GALT, GBA3, GBP1, GBP2, GFPT1, GLCE, GLIS3, GM2A, GNA11, GNAQ, GNL3, GNS, GOLGA4, GOLM1, GOLT1A, GPA33, GPAT3, GPD1, GPR153, GPRC5A, GRN, GSN, GSTP1, GTPBP4, GUCA2A, H2AZ1, HAPLN3, HCN3, HELZ2, HEPH, HERC5, HIVEP2, HIVEP3, HLA-B, HLA-E, HLA-F, HM13, HMGCR, HMGCS1, HMOX1, HNF4A, HNF4G, HPS5, HSD11B2, HSD17B2, HSP90AA1, HSPA13, HSPE1, HYCC1, HYCC2, HYOU1, IARS1, ID1, IDH1, IFI27, IFI35, IFI44, IFI44L, IFIT1, IFIT2, IFIT3, IFITM1, IFITM3, IFNGR1, IGFBP3, IGSF3, IGSF8, IKZF1, IKZF2, IL10RB, ILF2, IMPDH1, INAVA, INSIG1, INSR, IRF1, IRF7, IRF9, ISG20, ITGA3, ITGA6, ITGB4, ITIH5, ITM2B, ITPR1, JAM3, JUNB, KCNH6, KCTD3, KDELR2, KHK, KIAA0513, KIAA2013, KIF12, KLF4, KLHL24, KLHL5, KNL1, KRT18, KRT20, KRT8, LAMB3, LCN2, LCORL, LDHA, LGALS3, LGALSL, LIMA1, LIPE, LLGL2, LMBRD1, LMO7, LPGAT1, LPIN1, LRCH4, LRP1, LRP10, LRP4, LRRC1, LRRC19, LRRC59, LSR, LUZP1, LYZ, MAGI1, MAGI3, MALRD1, MANBA, MANF, MAOB, MAP3K2, MAP4K4, MAPK6, MB21D2, MCM2, MCM3, MCM4, MCM6, MCU, MECOM, MEP1A, MEP1B, MGAT4B, MICAL2, MICALL2, MIDEAS, MIDN, MIGA1, MISP, MLPH, MLXIPL, MMP15, MOGAT2, MSMO1, MT1F, MT1G, MT1H, MT2A, MTHFD1, MTMR11, MTTP, MTURN, MUC17, MUC2, MUC4, MX1, MYH14, MYO1D, MYO5C, MYRFL, MZB1, NAAA, NAB2, NAT10, NBEAL1, NBR1, NCK2, NCOA7, NEDD4, NFIL3, NFIX, NGEF, NHERF1, NHSL3, NIFK, NOC3L, NOLC1, NOP58, NOS2, NR1H4, NR1I2, NR3C1, NR3C2, NT5C3A, NUB1, NUDCD1, NUDT4, NYNRIN, OAS1, OAS2, OAT, OGDH, OPTN, OTC, P4HA1, P4HA2, PAG1, PAICS, PALM, PALS1, PARP12, PARP14, PARP9, PBXIP1, PCSK5, PCYT2, PDGFRA, PDIA4, PDK1, PDK2, PDK3, PDLIM1, PDZK1, PDZK1IP1, PDZRN3, PEBP1, PEPD, PEX26, PFKFB3, PFKP, PGAP6, PGPEP1, PGRMC1, PHETA1, PHGR1, PHLDB1, PIGR, PIM3, PKD1, PKN2, PKP2, PLCB3, PLD3, PLEC, PLEK2, PLEKHA1, PLEKHA7, PLEKHB2, PLEKHF2, PLIN2, PLOD1, PLOD2, PLSCR1, PLSCR4, PLXNB1, PLXNB2, PLXNC1, PMM1, PNPLA2, POF1B, POLD4, POLR1E, POMP, POR, PPARA, PPAT, PPIB, PPP1R14D, PPP1R16A, PPT1, PRAP1, PRDX4, PRKAB2, PRKCD, PRODH, PRR15, PRR15L, PRSS1, PRSS8, PRXL2A, PSMA3, PSMB8, PSMD1, PSME1, PSME2, PTP4A1, PTPN1, PTPRF, PTPRN2, PTTG1IP, QPRT, QSOX1, RAB8B, RAC2, RALB, RAN, RANBP1, RAPGEF5, RAPH1, RARRES1, RASSF7, RB1CC1, RBP2, RDH11, REEP6, REG4, RETSAT, RGS2, RHOC, RHPN2, RIPOR1, RMDN3, RMND5A, RNF128, RNF145, RNF152, ROBO1, RPN1, RRAS2, RTN4, RTP4, RUVBL1, S100A14, S100A16, SACS, SAMD9L, SAT1, SAT2, SBNO2, SC5D, SCARA3, SCP2, SDCBP, SDCBP2, SEC11C, SEC13, SEC23A, SEC61A1, SELENOP, SEMA3B, SEMA4B, SEMA6A, SERINC2, SERPINA1, SERPINB5, SESN2, SESN3, SETD7, SH3D19, SH3RF1, SHANK2, SHBG, SHROOM3, SIAE, SIDT2, SIPA1L2, SLC15A1, SLC16A3, SLC22A23, SLC25A1, SLC25A15, SLC25A20, SLC25A36, SLC26A3, SLC31A1, SLC33A2, SLC34A2, SLC35A3, SLC35A5, SLC35D1, SLC36A1, SLC37A1, SLC39A4, SLC41A2, SLC44A4, SLC46A3, SLC5A1, SLC5A4, SLC6A4, SLC7A9, SLC8A1, SMIM24, SMLR1, SMO, SMOC2, SMPD3, SMPDL3A, SOCS3, SOD1, SORL1, SOX6, SP110, SPATS2L, SPCS3, SPINK1, SPINK4, SPINT1, SPINT2, SPSB1, SPTLC3, SREBF1, SRFBP1, SRPRB, SSR3, SSR4, ST14, ST3GAL2, STAT1, STAU2, STIM1, STK39, STK4, STK40, STRADB, SULT1E1, SURF4, SUSD2, SYDE2, TAP1, TAP2, TCF7L2, TCN2, TCP11L1, TDP2, TENT4B, TENT5C, TFF3, TFRC, THSD4, TIAM2, TIMM17A, TIMP2, TJP3, TKFC, TLR4, TM4SF20, TM6SF2, TMBIM1, TMC4, TMC6, TMED3, TMED4, TMEM117, TMEM164, TMEM165, TMEM176B, TMEM214, TMEM45B, TMEM63B, TMEM92, TMEM98, TMIGD1, TMPRSS15, TMX4, TNFRSF1A, TOM1, TOM1L1, TOMM40, TOR1AIP2, TPRN, TRIM22, TRIM50, TRIM69, TRPM6, TSC22D4, TSHZ1, TSPO, TXNRD1, TYRO3, UBAP1L, UCP2, UGT2A3, UGT2B15, UNC5CL, UNC93A, USP53, USP54, VAT1, VCL, VEGFA, VIL1, VILL, VNN1, WARS1, WBP2, WIPF1, XAF1, XK, XRN1, YPEL3, ZBTB7A, ZBTB7B, ZC3H12A, ZC3H6, ZDHHC14, ZDHHC6, ZER1, ZFP36, ZFP36L1, ZFYVE1, ZNF395, ZNF469, ZNF512B
Column: mmc1.xlsx-Supplementary_Table_20-Unnamed_8
Caption: Supplementary Tables 1-16, 18-20, and 22-24

Genes (1065): A1CF, AADAC, AARS1, ABCA2, ABCA5, ABCC1, ABCG1, ABCG2, ABCG5, ABCG8, ABHD15, ABHD17C, ABHD3, ABTB1, ACBD5, ACE, ACKR4, ACLY, ACOX1, ACOX2, ACSF2, ACSL5, ACSS1, ACSS2, ACTN4, ACVR1B, ACVR2A, ADA, ADAMTS10, ADAMTSL5, ADARB1, ADCY5, ADCY9, ADD3, ADGRE5, ADGRG1, ADGRG7, ADH6, ADI1, ADIPOR2, AGMAT, AGMO, AGPAT3, AGR2, AGTRAP, AKAP19, AKR1B10, AKR1C3, AKR7L, ALAD, ALDH18A1, ALDH1A1, ALDOA, ALDOB, ALDOC, ALS2CL, AMD1, AMN, AMY2B, ANGPTL6, ANGPTL7, ANKRD9, ANP32E, ANPEP, ANXA13, ANXA5, AOAH, AOC1, AP3S1, APC, APOA4, APOBEC1, APOL6, APP, AQP1, AQP11, ARG2, ARHGAP5, ARHGEF26, ARHGEF37, ARLN, ARRDC3, ARSD, ARVCF, ASAH2, ASL, ASTE1, ATAD2, ATP1B1, ATP1B3, ATP6V1B2, ATP8A1, ATP9A, AZGP1, AZIN1, B2M, B3GNT6, B4GALT2, BACE2, BACH1, BBLN, BCL2L1, BCL2L11, BCL2L15, BHLHE40, BLNK, BMAL2, BMP2, BNIP3L, BPNT1, BTBD3, BTD, BTG1, C1orf116, C2, C3orf85, C5orf15, CA5B, CA9, CALR, CAMK2N1, CAMSAP3, CAPN5, CARD14, CARD16, CARD8, CASP3, CASP4, CBR1, CCDC149, CCDC18, CCDC28A, CCDC68, CCDC92, CCL25, CCNG2, CCNL1, CCPG1, CCSAP, CCSER2, CCT2, CD151, CD2AP, CD58, CDC14B, CDC25B, CDC42EP4, CDH1, CDH17, CDHR2, CDIN1, CDK2, CDK4, CDKN1A, CDKN1C, CDKN2B, CDR2L, CDS1, CEBPG, CENPV, CEP350, CERK, CES3, CFB, CGN, CGREF1, CHLSN, CHMP4B, CHRM3, CHST5, CIITA, CISD1, CITED2, CLCA1, CLCN5, CLDN2, CLIC5, CLIP2, CLMN, CLTB, CMBL, CMPK1, CMPK2, CMTM6, CNN3, CNOT12, COL17A1, COL1A2, COL6A1, COL9A2, COMTD1, CORO1C, CPO, CPS1, CRACDL, CRAT, CREB3L2, CREBRF, CRMP1, CST3, CTIF, CTSS, CTTN, CTTNBP2NL, CUBN, CXCL10, CYB561, CYB5A, CYCS, CYP26B1, CYP2B6, CYP2C18, CYP2C19, CYP2C9, CYP2J2, CYP2S1, CYP3A4, CYP3A5, CYP4F12, CYP4F2, DAB2IP, DAPK2, DDC, DDX60, DDX60L, DENND1A, DENND1B, DEPTOR, DGKA, DGKQ, DHDH, DHRS3, DHX58, DIAPH2, DIRAS2, DKC1, DMAC2, DMBT1, DNAJB4, DNAJB9, DNAJC10, DNHD1, DOCK5, DOCK6, DOK4, DONSON, DPH2, DPP4, DPYD, DSG2, DSP, DTX2, DTX3L, DUOX2, DUSP10, DUSP3, DUSP8, DUT, DYNLL2, DYRK1B, EBP, ECM1, ECT2, EDN2, EDN3, EEPD1, EFNA1, EGFR, EIF4E3, ELF3, ELOVL5, ELOVL7, ENO2, ENTREP3, EPAS1, EPCAM, EPHA3, EPS8, EPSTI1, ERBB2, ERBB3, ERBIN, ERCC2, ERICH4, ERMP1, ERO1A, ESPN, ESRP1, ETS2, ETV7, EVPL, EZR, F2RL1, FAABTP, FABP2, FAH, FAM110C, FAM13A, FAM177B, FAM3A, FAM3B, FAM8A1, FANCD2, FBP1, FBXO32, FBXO34, FCGRT, FCHSD1, FEN1, FHDC1, FHL2, FKBP11, FKBP9, FLVCR1, FLVCR2, FMN1, FMO5, FN1, FOSL2, FOXN3, FOXO4, FRAS1, FRK, FRYL, FTL, FZD5, GAB2, GABRE, GADD45B, GADD45G, GAL3ST1, GALC, GALE, GALM, GALNT3, GALNT7, GALT, GATA5, GBA3, GBP2, GCLC, GDE1, GFOD1, GFPT1, GGT6, GGT7, GIT2, GLCE, GLIS3, GLO1, GLUL, GM2A, GMPPA, GNA11, GNA12, GNAQ, GNL3, GNS, GOLGA4, GOLM1, GOLPH3L, GOLT1A, GPA33, GPAT3, GPD1, GPD2, GPR108, GPR153, GPRC5A, GPRIN2, GPX4, GRAMD4, GRB7, GRN, GSDMB, GSN, GSTM3, GSTP1, GTPBP4, GUCA2A, HAPLN3, HCN3, HECTD3, HELZ2, HEPH, HERC5, HERC6, HHLA2, HIVEP2, HIVEP3, HK1, HLA-A, HLA-E, HLA-F, HM13, HMGCR, HMGCS1, HMOX1, HNF1A, HNF4A, HOPX, HPCAL1, HPS5, HRH1, HS3ST1, HSD17B2, HSP90AA1, HSPA13, HSPH1, HTR1D, HYCC2, HYI, HYOU1, IARS1, ID1, ID2, IDH1, IDI1, IER2, IFI27, IFI35, IFI44, IFI44L, IFIH1, IFIT1, IFIT2, IFIT3, IFIT5, IFITM1, IFITM2, IFITM3, IFNGR1, IFNGR2, IGF2BP2, IGFBP3, IGFBP4, IGSF3, IGSF8, IGSF9B, IL10RB, IL15, IL17RA, IL2RG, IL6R, IMPDH1, INAVA, INPP5J, INSIG1, INSIG2, INSR, IRF1, IRF7, IRF9, ISG15, ISG20, ISYNA1, ITGA2, ITGA6, ITGB4, ITGB5, ITIH5, ITM2B, ITM2C, ITPRID2, JMJD1C, JUNB, JUND, KCND3, KCNH6, KDM3A, KHK, KIAA0513, KIAA2013, KIF16B, KIF21A, KLF11, KLF16, KLF4, KLHL24, KLHL3, KLHL32, KNL1, KRABD3, KRI1, KRT18, KRT20, KRT8, L3MBTL4, LAMA3, LAMB3, LAP3, LCLAT1, LCN2, LCORL, LCT, LDHA, LDLR, LGALS3, LGALS3BP, LGALSL, LHFPL2, LILRB4, LIMA1, LIPE, LMBRD1, LMTK1, LMTK2, LNX1, LPCAT3, LPGAT1, LPIN1, LRIG1, LRP1, LRP10, LRP4, LRP6, LRRC18, LRRC19, LRRC66, LRRC8A, LUZP1, LXN, MAGI1, MAGI3, MALRD1, MAN2B1, MANBA, MAP3K2, MAP4K4, MAPK3, MAPK6, MB21D2, MBIP, MCM3, MCM4, MCM6, MCOLN3, MCU, MECOM, MEGF9, MEP1B, MET, MIA2, MIDEAS, MIDN, MIGA1, MISP, MKNK2, MLXIPL, MMP24, MOCS1, MOGAT2, MRPL17, MS4A15, MS4A8, MSH2, MSH6, MSMO1, MST1R, MSX2, MT1E, MT1F, MT1H, MT2A, MTMR11, MTMR4, MTTP, MTURN, MUC17, MUC2, MUC4, MX1, MX2, MXD1, MYH14, MYO1B, MYO5C, MYRF, MYRFL, NAAA, NAB2, NAGK, NAMPT, NBN, NBR1, NCALD, NCK2, NDRG1, NET1, NFIA, NFIL3, NFIX, NFKBID, NGEF, NHERF1, NIFK, NIPA1, NIPAL2, NKD1, NLRC5, NMI, NOC2L, NOL6, NOP2, NOP56, NOP58, NOS2, NPM1, NQO2, NR0B2, NR1H2, NR1H3, NR1H4, NR1I2, NR3C1, NR3C2, NT5C3A, NUB1, NUCB2, NUDCD1, NUDT4, NYNRIN, OAS1, OAS2, OAS3, OAT, ODC1, OGDH, OGFRL1, OIT3, OPLAH, OPTN, OR2I1, OSGIN1, OTC, OVCH1, OXCT1, P2RX4, P4HA1, P4HA2, PAFAH2, PAG1, PAICS, PALD1, PALS1, PAM, PARK7, PARP12, PARP14, PARP8, PARP9, PBXIP1, PCK1, PCNA, PCSK5, PDE3A, PDE8B, PDK1, PDK2, PDK3, PDK4, PDLIM1, PDZK1, PDZK1IP1, PEBP1, PEPD, PEX26, PFKFB2, PFKFB3, PFKFB4, PFKP, PGAM1, PGAP6, PGPEP1, PGRMC1, PHETA1, PHGR1, PHKA2, PHLDB1, PHYH, PIGR, PIM1, PIM3, PKD1, PKP2, PLA2G4A, PLAAT4, PLBD1, PLCB3, PLCE1, PLCXD2, PLD1, PLEC, PLEK2, PLEKHA1, PLEKHB2, PLEKHF2, PLIN2, PLLP, PLOD1, PLOD2, PLSCR1, PLSCR4, PLXNA3, PLXNB1, PLXNB2, PMM1, PNPLA2, PNRC1, POF1B, POLA2, POLD4, POLR1E, POMP, POR, PPARA, PPAT, PPIB, PPP1R14D, PPP1R15A, PPP1R3B, PPT1, PRAP1, PRDX4, PRDX5, PREP, PRKAB2, PRKCH, PRKDC, PRMT1, PRODH, PRR15, PRR15L, PRRT2, PRSS12, PRSS3, PRSS8, PRXL2A, PSAP, PSMA3, PSMB10, PSMB8, PSMD1, PSME2, PTGR1, PTP4A1, PTPN13, PTPRF, PTPRH, PTPRN2, PTTG1IP, PUM3, PXK, PYCARD, QPRT, QTGAL, RAC2, RAN, RAP1GAP, RAPGEF4, RAPGEF5, RARRES1, RASEF, RASSF7, RAVER1, RB1CC1, RBM3, RBP2, RCN3, RDH11, REC8, REEP6, RETSAT, RGS2, RHBDD3, RHPN2, RIGI, RITA1, RMND1, RMND5A, RNF128, RNF145, RNF152, RORC, RPN1, RRAS2, RRP1, RSPH3, RTN4, RTP4, RUVBL1, S100A10, S100A14, S100A16, SACS, SAMD9, SAMD9L, SANBR, SAP30L, SAT1, SAT2, SATB1, SAV1, SC5D, SCARA3, SCD, SCIMP, SCML1, SCP2, SDCBP2, SDK1, SEC11C, SEC13, SEC23A, SEC61A1, SEC61B, SELENOK, SELENOP, SELP, SEMA3B, SEMA3C, SEMA4B, SEMA5A, SEMA6A, SERINC2, SERPINA1, SERPINB5, SERTAD2, SESN2, SESN3, SF3B4, SFI1, SGK1, SGPL1, SH3D19, SH3RF1, SH3RF3, SHBG, SHFL, SHLD2, SHROOM3, SIAE, SIDT2, SIK1, SIL1, SIPA1L2, SLC11A2, SLC15A1, SLC16A10, SLC16A3, SLC16A7, SLC1A1, SLC20A1, SLC22A23, SLC25A1, SLC25A15, SLC25A36, SLC26A3, SLC28A2, SLC2A2, SLC2A4RG, SLC2A5, SLC31A1, SLC34A2, SLC35A5, SLC35D1, SLC35G1, SLC36A1, SLC37A1, SLC39A10, SLC39A4, SLC39A6, SLC40A1, SLC41A2, SLC44A4, SLC46A3, SLC52A3, SLC5A1, SLC5A9, SLC67A1, SLC6A20, SLC6A6, SLC6A8, SLC7A5, SLC7A9, SLC8A1, SLC9A1, SLCO3A1, SMAD7, SMCO4, SMIM24, SMIM31, SMLR1, SMOC2, SMPD3, SMPDL3A, SOCS3, SOD1, SORBS3, SORD, SORL1, SOX6, SP110, SPATA2L, SPATS2, SPCS3, SPINK1, SPINK4, SPINT1, SPINT2, SPTBN2, SPTLC3, SREBF1, SREBF2, SRFBP1, SRI, SRPK3, SRPRB, SSR3, ST14, ST6GALNAC1, STARD13, STARD4, STAT1, STIM1, STK39, STT3A, SULT1E1, SUSD2, SYNDIG1, SYT7, TAC1, TAGLN2, TANC2, TAP1, TBC1D13, TBC1D8B, TBX19, TCAF2, TCF7L2, TCN2, TCP11L1, TCP11L2, TDP2, TENT5C, TESK2, TFF3, TFRC, THSD4, TIMM17A, TIMP2, TINAGL1, TJP2, TJP3, TKFC, TLR4, TM4SF20, TM4SF4, TMBIM1, TMC4, TMED3, TMED7, TMEM117, TMEM140, TMEM164, TMEM165, TMEM176A, TMEM176B, TMEM181, TMEM214, TMEM220, TMEM229A, TMEM92, TMEM98, TMPRSS15, TMX4, TNFRSF21, TNFSF10, TNRC18, TOB1, TOM1, TP53I3, TPRN, TRIM21, TRIM22, TRIM3, TRIM32, TRIM69, TRNP1, TRPM6, TSC22D1, TSC22D4, TSEN15, TSEN2, TSHZ1, TSKU, TSPAN3, TSPAN8, TSPO, TTC22, TTLL12, TXNRD1, TYRO3, TYW5, UBAP1L, UBE2J1, UBE2L6, UCP2, UGCG, UGT2A3, UGT2B15, UGT2B17, UGT8, UNC5CL, UNC93A, USP12, USP54, VAT1, VCL, VDR, VEGFA, VIL1, VILL, VNN1, VPS26A, VWA5A, WARS1, WBP2, WNT10B, XAF1, XK, XPNPEP2, XPO6, XRN1, XYLB, XYLT1, YBX3, YPEL1, YPEL2, YPEL3, YWHAH, ZBP1, ZBTB7A, ZBTB7B, ZC3H12C, ZC3H12D, ZC3H6, ZCCHC14, ZDHHC14, ZDHHC6, ZER1, ZFP36, ZFP36L1, ZFP90, ZHX3, ZMIZ1, ZNF219, ZNF292, ZNF395, ZNF469, ZNF512B, ZNF827, ZNF850, ZNF862, ZNF91
Column: mmc1.xlsx-Supplementary_Table_20-Unnamed_9
Caption: Supplementary Tables 1-16, 18-20, and 22-24

Genes (339): ABCA1, ABCB1, ABCG2, ACE2, ACKR1, ACOT11, ACOX1, ACP5, ACSF2, ACSL4, ACSL5, ACVR2A, ADGRL4, AHR, AIF1, AKAP19, AKNA, AKR1B1, ALDH1L2, ALPL, AMOTL1, ANXA6, APOBEC4, AQP11, ARHGAP5, ARRDC3, ATP10D, ATP2A3, B4GALT6, BAIAP2L2, BASP1, BCL2A1, BCL2L1, BICC1, BTK, C11orf86, C16orf54, C1QA, C1QB, C1R, C1S, CA13, CALCRL, CALD1, CAV1, CAVIN1, CAVIN3, CBX5, CCL2, CCM2, CCSAP, CD244, CD44, CD79A, CD81, CD93, CDH11, CDH5, CDK14, CDS1, CDV3, CHN1, CHST2, CHSY1, CKAP4, CLCN5, CLEC7A, CLIC2, CLIC4, CMKLR1, CMTM6, CNN2, COL15A1, COL18A1, COL4A1, COL4A2, COL5A2, COL6A2, CRIP2, CRY2, CSF2RB, CSF3R, CTSC, CTSK, CTSL, CXCL1, CXCL6, CXCL9, CXCR4, CYBB, CYGB, CYYR1, DAPP1, DCHS1, DCN, DERL3, DGAT1, DNAJA1, DNASE1L3, DPYSL3, DRAM1, EDNRA, EDNRB, ELL2, EMILIN2, ENTPD7, EPCAM, ESRRA, EVC, EVI2B, EZR, F11R, F2R, FAAH, FAT1, FBN1, FCGR2A, FCGR3B, FCHSD2, FCRL5, FERMT2, FKBP10, FKBP11, FLT1, FLVCR2, FPR1, FPR3, FRK, FSCN1, FSTL1, FZD5, GBP1, GBP5, GCA, GDA, GM2A, GMFG, GNB4, GNL3, HACL2, HAPLN3, HCK, HDAC7, HECTD3, HEG1, HGF, HIF1A, HLTF, HM13, HSD17B2, IARS1, ICAM1, ICAM3, IDO1, IFI16, IFITM2, IFITM3, IGFBP7, IKZF1, IL4I1, IMPDH1, ITGAX, ITGB7, JCHAIN, KBTBD11, KCNK5, KIAA2013, KLHL6, KRT20, LAIR1, LAMA4, LAMC1, LAPTM5, LCOR, LCP1, LGALS1, LILRB2, LITAF, LPCAT1, LPIN1, LRRC28, MAD2L2, MANBA, MANEA, MAP3K8, MAP4K4, MARCKSL1, MCAM, MCTP1, MEP1A, MFHAS1, MGAT4B, MGP, MIGA1, MMRN2, MNDA, MOGAT2, MPDZ, MPEG1, MXRA5, MZB1, NAALADL1, NAGK, NAMPT, NAP1L1, NCF2, NCKAP1L, NFAM1, NHERF1, NNMT, NOTCH1, NR0B2, NRP1, NRP2, NUCKS1, NXN, ORAI2, OSMR, P2RY13, PALS1, PARD6B, PARVA, PCSK5, PDE10A, PDE4B, PDGFRA, PDK2, PDPN, PFKFB3, PGRMC1, PHLPP2, PIK3AP1, PIM2, PKD1, PLAU, PLCB3, PLCL1, PLEK, PLEKHO2, PLXNC1, PLXND1, POR, POU2AF1, PPARA, PPT1, PRDX4, PRKAR2B, PRPS1, PXDN, QKI, RAB31, RAMP3, RARRES2, RBMS1, RDX, REEP3, RETSAT, RGS10, RGS5, RIPK2, RIPOR2, RTL8C, RUSC2, RUVBL1, S100A8, S100A9, S1PR1, SDC2, SELENOI, SELL, SELP, SERPINB9, SERPING1, SH3D19, SLA, SLAMF7, SLAMF8, SLC1A4, SLC22A5, SLC25A20, SLC25A36, SLC36A1, SLC39A8, SLC41A2, SLC44A2, SLC4A7, SLC9A9, SNN, SNX20, SOCS3, SOD2, SPARCL1, SRGN, SRPRB, SSR4, SSTR1, ST6GAL1, ST8SIA4, STAT1, STING1, STX11, SUCO, SYDE1, SYNGR2, TCF4, TDO2, TGFBI, THBD, THEMIS2, THY1, TIMP1, TLR1, TLR4, TLR6, TMEM154, TMEM47, TMSB4X, TNFAIP2, TOR1AIP2, TRAF3IP3, TSPAN11, TUBA1A, TUBAL3, TUBB6, TULP4, TXNDC5, TYROBP, UNC13D, VAV1, VCAM1, VCAN, VIM, VNN2, WARS1, WWC1, XK, ZFP36L1, ZNF366, ZNF664
Column: mmc1.xlsx-Supplementary_Table_23-Supplementary_Table_22_Drug_response_associated_subnetworks_from_Figure_6c
Caption: Supplementary Tables 1-16, 18-20, and 22-24

Paper: PMC7516468 (part 4 of 9)
